Paper: PMC11033467
Source: Rummagene, which extracts columns of genes from supplementary tables. Genes are given as human symbols even where the study used another organism, and not in the table's order.

Column: Table_5.xlsx-Sheet1-Unnamed_2; Table_6.xlsx-Sheet1-Table_S6_Gene_abbreviations_utilized_in_Figure_4_with_their_corresponding_gene_names_and_ID
Genes (21): ADAR BIRC2 BIRC3 BIRC7 CAD CEBPB DMBT1 DUOX2 FOSL1 GIMAP4 IL17A LGR4 PDE12 PSMD10 RIOK3 TLR3 TLR4 TLR6 TNFAIP3 TRIM45 TRIM56
